Paper: PMC9946261 (part 4 of 4)
Gene lists read by software from the paper's tables and supplementary files (Rummagene). Names were converted to human gene symbols, whatever the organism studied; row order is not kept.

Column: pone.0281182.s013.xlsx-p_0_05_1_FPR_LOG2_2-Unnamed_0
Caption: (n = 11) were compared using a Student T test with a 1% FDR (**S3 File**)  Gene comparison between tumor tissue from Black and White patients.(XLSX)  Click here for additional data file
Genes (63): HPR, ASB14, SPMIP2, SLC10A2, PAGE5, LGR5, ST20-MTHFS, SULT1B1, CFAP100, G6PC1, TRIM6-TRIM34, OR9A2, SMIM18, FANCD2OS, SULT1E1, NEB, LY6G6C, SLC15A5, LYPD6B, GAGE12J, C22orf31, LRRC19, TSPAN8, ADAMTS19, TRPC5OS, OR10Q1, CALML6, CATSPERQ, SLC1A1, OR52W1, RD3, ACMSD, SLC13A1, FAM217A, TRPC7, VSX1, TRIM51, ANXA13, GSTM1, TPRG1, OR10P1, MYO1A, SLC10A1, REC114, TXNRD3, NUDT11, FBP2, KLF14, CLEC4C, SSX2, H1-7, CAMKV, SEBOX, OR52B2, SOHLH1, KCTD14, CA14, TINAG, HTR1D, ATP13A5, DKK4, ACSBG2, BNIP5

Column: pone.0281182.s013.xlsx-p_0_05_1_FPR_LOG2_5-Unnamed_0
Caption: (n = 11) were compared using a Student T test with a 1% FDR (**S3 File**)  Gene comparison between tumor tissue from Black and White patients.(XLSX)  Click here for additional data file
Genes (6): RD3, TXNRD3, OR10Q1, ST20-MTHFS, TRPC5OS, GAGE12J
